Paper: PMC11628387
Source: Rummagene, which extracts columns of genes from supplementary tables. Genes are given as human symbols even where the study used another organism, and not in the table's order.

Column: fonc-14-1501718.nxml-Table_4-Genes
Genes (95): SMIM24 TMT1A DECR1 SH3YL1 PFDN4 AGTPBP1 CAPZA1 MTSS1 NEBL TUBGCP3 NSMCE4A MTFR2 ALDH1A1 GPR155 RBM47 SLC26A7 CTPS1 IL17D AKR1C3 MCEE C1QTNF7 SHISA8 PRR15 EMX1 HS6ST2 SCD5 FIRRM HSF2BP RPA2 TMEM139 CCNE1 MAL COP1 SPR OSR1 NUF2 SPIN4 TIPRL GPR160 EVA1A PSMA6 TACC3 UTP11 ARHGEF37 PPP2R3C GULP1 GRAMD1A ADGRG2 NUP133 RIDA PHF19 ENPP6 VRK1 AKIRIN2 PLXNA3 SATB2 LNX1 NDRG1 IL1R2 C1orf174 DDX20 SLC6A16 PIF1 THOC6 KCNJ16 CLDN19 EBAG9 GLMN ERBB3 SOSTDC1 GNL2 IGFBP5 ABT1 TMEM190 MTUS1 CDC20 WTAP P3H2 SOST DMRT1 DUSP12 CDCA4 NPNT C1QTNF4 TMEM61 SLC16A4 CENPW EXOSC8 SDC1 PDE8B KLF10 EMCN KIF2A MECOM CDCA8

Column: fonc-14-1501718.nxml-Table_5-Genes
Genes (154): FZD10 EHMT1 NAV1 TMEM39B RIDA MRPL34 RBM47 TTC28 GEMIN4 ENPP4 IDH3A PCNX2 TPD52 MAP3K12 CYCS KDM5B ITM2B ZNF496 SAMD14 GHITM HMCN1 ATP5MC1 ST3GAL2 ZCCHC18 AP4B1 DACT1 ADPRM PRKAA2 HIC1 SLCO5A1 FBXL7 UIMC1 NAA20 LGALS2 CAMK1D ZNF84 TUBA4A C3orf70 NDUFA5 INTS4 HSBP1L1 COL6A2 GRAMD1A DBI MAP4K4 KDM4B NDUFB2 AFF3 DNAJC19 ABR ASS1 CYC1 MYOZ1 MAP4K5 BRD1 LPAR2 POLR1E DSE ZFP69B KIF3C SPR OMA1 PRADC1 NYNRIN TP53 KIF26B NID2 RPS6KA5 SNTA1 CSPG4 STXBP5 CRAMP1 ARK2C MEIS1 CSNK1E DCHS1 RBFOX2 TTC23 NDUFB3 COQ10B RPA1 ATP5F1C FLRT2 EBAG9 NDUFA2 ZBED4 COX5B LACTB2 PIAS3 VWCE RIC1 ATP5PD KCNG1 ZNF362 SSR2 ELAVL4 ANKRD50 MYB EMC7 PLAAT3 C12orf75 GINM1 PLCB4 GPD1L TSPAN33 COMMD8 MDH1 ZNF71 PANX1 GPR161 NCBP3 PCSK5 DDO TRIO GATM TUBA4B TMBIM6 NDUFB9 SOWAHA NRP2 NTM LRFN5 COX14 PHLDA1 EVL VASH1 SH3PXD2A PLPPR1 LRP11 TNFRSF25 BUD13 FBN1 PLPBP DLC1 FMNL3 NFATC4 GLDC ATP6V0B CCDC80 GPX3 PHF21A PHYH TRIM46 GPD1 MEX3A PLXNA3 GPT MORN2 DDC KCNAB3 PCBD1 PNKD NARF FGD6
